Source: Rummagene, which extracts columns of genes from supplementary tables. Genes are given as human symbols even where the study used another organism, and not in the table's order.

Genes (6): CXCL12, IL6, CCL21, IL10, MX1, CXCL10
Column: main.nxml--Group

Paper: PMC7112881
